Gene lists read by software from the paper's tables and supplementary files (Rummagene). Names were converted to human gene symbols, whatever the organism studied; row order is not kept.

Genes (50): USP14, USP25, USP31, USP11, USP38, RUNX2, USP48, USP32, USP17L2, USP22, USP34, USP24, USP28, USP16, USP44, USP9X, USP12, USP19, USP10, USP21, USP42, USP15, USP43, USP40, USP13, USP1, USP46, USP29, USP4, USP18, USP20, USP27X, USP36, USP49, USP6, USP39, USP35, USP47, USP7, USP50, USP5, USP45, USP33, BGLAP, USP3, USP30, USP8, USP37, USP2, USP26
Column: 13018_2024_Article_4893.nxml-Table_2-Target_gene

Paper: PMC11330066
